Source: Rummagene, which extracts columns of genes from supplementary tables. Genes are given as human symbols even where the study used another organism, and not in the table's order.

Genes (19): COMT, CASP9, MMP9, IL1B, SCN9A, IL1A, ADRB2, IL1RN, MMP1, GDF5, OPRM1, SCN10A, VDR, BDNF, ESR1, GCH1, KCNS1, FAAH, KCNJ6
Column: painreports-10-e1227.nxml-Table_1-Gene; painreports-10-e1227.nxml-Table_3-Gene

Paper: PMC11661741
